Paper: PMC12271527 (part 2 of 2)
Gene lists read by software from the paper's tables and supplementary files (Rummagene). Names were converted to human gene symbols, whatever the organism studied; row order is not kept.

Column: 41467_2025_61348_MOESM6_ESM.xlsx-Sheet1-id
Genes (35): AQP9, AGER, GPR132, FAXDC2, GAL3ST2, KCNMB4, FAM209B, SLC8A1, CCL4L2, DHRS9, KLHDC7B, FFAR4, CDH23, ANPEP, EMILIN1, CYBB, SLC6A7, LTB4R, CST6, GPR75, FBN2, IFNL3, SLC5A4, WNT4, AOC3, CR2, SERPINB3, HCAR2, CD37, GPR84, CD52, MOGAT1, TMIGD3, CD80, SLC60A1

Column: 41467_2025_61348_MOESM6_ESM.xlsx-Sheet1-Symbol
Genes (39): FAXDC2, CR2, KCNMB4, GPR84, CD80, DHRS9, SLC8A1, CCL4L2, MOGAT1, TMIGD3, CYBB, GPR132, CD52, SLC5A4, AOC3, AGER, ANPEP, ACSL6, GPR75, FBN2, SLC6A7, AQP9, KLHDC7B, FFAR4, MTARC1, IFNL3, HCAR2, CDH23, SLC35D2, WNT4, LTB4R, SERPINB3, EMILIN1, CST6, GAL3ST2, FAM209B, RNF43, CD37, SLC60A1

Column: 41467_2025_61348_MOESM7_ESM.xlsx-Sheet1-GeneID; 41467_2025_61348_MOESM7_ESM.xlsx-Sheet1-GeneName
Genes (1369): HERC1, NDUFS2, SNRPC, ELL2, USP18, MT-CO3, ATP1A1, LDLRAD4, FKBP3, TTC17, DCTPP1, HSPD1, PTMS, PIN1, CALM3, ANXA5, TUBB4B, TTC3, ZNF292, PLXDC2, ENSA, SCIN, ATP6AP1, NHLRC3, BRD4, AKR1B1, MT-CO2, ACTG1, MYL6, PNPLA6, B3GALT6, IRF5, CPD, DBI, RPL26L1, FAM78A, PUF60, HLA-DRB1, TRAPPC2L, XPC, MRPL47, SFXN3, IFI30, AXL, NIN, HNRNPR, CFL1, TRIM8, AGTRAP, ANP32A, SKI, YWHAE, ARHGAP30, RBM42, MTF2, RHOB, YPEL2, RAB18, RB1CC1, ACTB, MIA3, ST3GAL1, ADPGK, CSF2RA, PSMA4, MPEG1, PNISR, PTPN12, MKLN1, ZFP36L1, SLC39A3, LRPAP1, ATP6V1D, CRELD2, WDR45B, CD46, UPF2, MIER1, ACOT13, TBC1D14, RBM5, TNFRSF1B, SYK, TMEM51, PRPF38B, CD4, MTLN, EFCAB14, RAMAC, SF3B4, GIT2, TCIRG1, MAN2A1, COMMD3, ECHS1, SNRPD1, B3GAT3, ASH1L, CEP350, VAMP8, HSPE1, AKNA, DDX46, ZKSCAN1, TMT1A, AATF, EPC1, MYC, ARHGEF3, ID2, PRKAG2, RCC2, FURIN, FOXO3, HVCN1, SLC44A1, SAP30, ETFA, LEPROTL1, SELPLG, MTF1, PSMB7, RASSF2, PUM1, CD55, HERPUD1, DMAC1, LBR, VEZF1, TMEM91, PTPRE, RNF13, JOSD1, NUP214, PABPN1, RAB9A, ERAP2, YDJC, NSD1, PSMB5, PDS5A, CCT6A, MBOAT7, SRGAP2C, DSTN, ZDHHC24, ITGAX, CEP170, FYB1, SBNO1, COX7B, NFYC, MVP, APOBR, RAB11A, MPHOSPH8, BOD1L1, METRNL, ABHD2, HEXD, WDFY2, TSPAN4, ADA2, MT-ND1, SAFB2, SLFN11, LGALS8, CDA, TWF2, PNN, KMT2C, MINDY2, AREG, GTF2H5, CCZ1, LTB4R, PPP1R9B, CES2, CSF3R, JMJD1C, NDUFV2, JAML, RGS1, AHNAK, ARHGAP26, PRRC2B, C3AR1, ZNF652, LAMP2, LONP2, CSNK2A1, ANG, JDP2, PTK2B, RBMX2, UBE2F, COPS6, CCL5, HTRA1, LLPH, CHID1, ANKRD44, RRAGA, SETD5, RGCC, FNBP4, ADAR, LRRC25, PBRM1, SIPA1L1, HSD17B12, PARVB, TCF4, CLEC12A, IFI35, ZFTRAF1, ERV3-1, CD37, SRI, CEBPD, MARVELD1, PSMC3, PLAUR, NUTF2, BANF1, LDHA, CMPK2, CD86, COPS3, STAG2, PA2G4, TSPAN3, THOC2, GET3, POU2F2, PRNP, ZFP36, MT-ATP6, MGMT, USP9X, ST8SIA4, DNAJC8, PCF11, UBE2N, GRAMD1A, CCDC107, FOS, PTGES3, TM9SF2, GLB1, UCP2, MRPL22, BIRC6, ELOC, ARRDC3, KMT2A, CD1D, ESD, KTN1, GPRIN3, CD93, PHKB, RAB5C, ARPC5, IQGAP1, ORMDL2, GBP4, CD9, CXCL16, SLC1A3, IKZF1, PRPF8, PRKACA, AFF4, MAT2A, UQCRHL, TMEM176B, ETNK1, IDH3G, FUCA1, SDHB, PRDX1, ADAM9, MGRN1, VDAC3, EMG1, HEBP1, HMGB1, TMEM165, PDCD7, ELF2, ARID1B, SERINC1, SLC2A5, SPAG9, CELF1, ZDHHC7, NIPBL, ZNF280D, SNX29, GOLGB1, GON4L, TMEM14B, BLTP2, PLD3, SRGAP2B, CHST12, BCAP31, PTPN7, SLC9A9, REEP5, TBL1XR1, TRIM13, EP300, TMEM87A, NTPCR, POLR2G, PRKCB, POLR2K, MYLIP, HLA-B, GASK1B, ZNF791, PREX1, ARL2, ZBTB4, TIPRL, TOB2, PPP4C, DDX17, KLF6, SAMD9, COX6C, ACTR3, KLF9, PDE4B, PSME2, ARID3A, ATP6V0A1, OGFRL1, ERO1A, SUN2, EIF2AK4, S100A8, HSPB1, SYTL3, IL6ST, MED11, SLC8A1, STAT3, RNF216, BRD2, ENO1, IER3, ZFAND5, SLC38A10, SAMD4B, TMEM59, BTG2, PELI1, SUSD6, TRIM33, ZFYVE21, ORMDL1, MT-CYB, GNA13, HPCAL1, ATP5MF, CDC40, SMARCC2, MT-ND5, CD58, SLC4A7, SKA2, NDUFV1, JUN, SPG7, PTPRJ, TPST2, CAPG, APAF1, NDUFB6, SLC37A2, SLC35E1, SCOC, SDF2, DENND5A, ZNF106, EIF3A, TOR2A, VPS13C, PSMB3, HLA-DQA2, TM2D1, SSBP1, ADPRS, TCEAL3, TPMT, IARS2, MYO9B, KMT2E, NPL, SEC13, MT-ND4, RHOC, SLFN5, ARPC3, NABP1, THBS1, SPN, RBM3, WDR11, ATP2A2, NSD3, MRPL16, DUSP3, TIMP2, EIF4E, GNG2, ADAM28, DPP7, DBNL, IQSEC1, ZMYM2, ICAM2, ISG15, ACOT9, SLC43A2, RAP2A, REXO2, CHD1, ROMO1, C3, PIK3IP1, TUBA1B, HSD17B10, COPZ1, CPEB4, DNAJA1, ITGB2, GPNMB, NME3, NAAA, PSMD14, BTG1, ACAP2, LSM4, HIPK2, TMEM192, CKS2, SPNS1, CNTRL, NCSTN, BRD3, FCGBP, MORF4L1, CHMP5, TSPAN14, PRMT1, ZNF638, SLC67A1, IL4R, LPCAT2, PRDX3, CHMP2A, CCDC50, MTCH2, TUBGCP2, PTAFR, PTBP1, LNPEP, MAPRE2, MAVS, HK2, UQCRC2, SCARB2, RAB27A, TLR7, PJA2, PRDM1, OAS1, SERPINB6, PPP6R1, TMBIM6, ADD1, NIBAN1, CRYL1, HSPH1, VPS29, TINF2, POMP, TMEM127, OSBPL8, FBXO11, PIN4, PSMC4, DUSP1, PHF14, CST3, TMED7, UBE2L3, IDS, ALCAM, GABARAPL1, SNX2, SAT1, PSMC1, ATP6AP2, CSRP1, CD84, OSTF1, TACC1, CHCHD7, DOCK5, PPIA, PEPD, GLRX3, AK6, ZMIZ1, ATP5F1B, CALM2, TRPS1, CYCS, CANX, PILRA, GAA, AIG1, TNRC6B, PSAP, GRN, ATXN7, BTN3A2, RNASEH2B, SRM, MSRA, NUMB, DYNC1I2, CD74, UPF3B, CNOT1, MED29, PGPEP1, HECA, DCK, MRPL27, KDSR, GGA1, BAZ2A, PHYKPL, CCNC, XIAP, PLEC, PRDX2, TXN, ADRM1, SMARCA2, LENG8, ENTPD1, UBC, ATP2B1, FERMT3, CCNG2, LMBRD1, SATB1, LYZ, TMIGD3, PSMD13, CHST15, PSMD2, RAB3D, IRF8, ALOX15B, ATP5F1A, MDH1, ADCY7, PSMB6, GBGT1, SPEN, PNRC1, EMILIN2, HLA-A, ZBTB7B, ARMCX6, USP34, IRAK4, ACAP1, E2F4, MIS18BP1, FCGR2A, RNF41, ITFG1, DCTN2, SORT1, MTHFR, SUCLG1, SRA1, IL16, TREM1, ZNF431, MCUR1, WASHC3, SPRED1, SRGN, PSMA5, DHRS4L2, ERH, PHB1, PLEKHA2, SIGLEC10, KLHL36, FAM50A, OSCAR, NUFIP2, PSMA7, RNF149, CBL, EMB, FOXN2, NUDT22, WAC, VEGFB, IFIT1, PSMB1, COMMD4, KPNA6, SH3BP1, FN1, KLHL24, PSMC2, EIF3I, WBP1L, CD52, PRRC2C, MRPL24, NCF4, USP22, COPS5, ANXA1, RBM6, ZDHHC20, SASH3, COMMD8, CHN2, NME2, RALB, MT-ND3, NOTCH2, NAA10, A2M, PYGL, ATP6V0D1, VAMP3, UBE3A, AAMP, CHD6, POLK, IVNS1ABP, DIAPH1, ILF2, RNF144B, STARD3, RAB7A, NAGK, SDCBP, OGA, ST3GAL6, SSB, PIH1D1, CAND1, UBE2E1, ATM, BCAT1, BCL6, DOP1B, PLP2, SYNGR1, ASAH1, MDH2, GPR155, UNC93B1, SCAMP2, LRRK2, MARCO, ANKRD12, CACUL1, SHMT2, YY1, IPO7, DAP, ANXA4, LETMD1, SORL1, CFD, PLA2G15, SLC16A10, LARP1, HLA-E, MRPS14, ABCA1, ARPC4, NDUFS3, RREB1, ATP6V1A, DNASE2, RHEB, LHFPL2, CTSB, RHOBTB3, RAPGEF1, OLR1, DHRS7, IRAK3, PFDN6, KLF3, TGFBR1, MR1, ANO6, FPR1, CCR2, SIGLEC9, SLC11A1, SCCPDH, MESD, EDEM3, MYO1F, IFITM1, SYNRG, PPP2R3C, LRP1, HIPK3, KLF2, ARID1A, MLLT6, ARL3, ST6GAL1, SIRPA, CCAR1, NDUFA6, LGMN, ANKRD11, ZFYVE16, ACSL4, ADD3, PCNX1, IL32, FKBP15, TRIAP1, MPP1, PSEN1, QKI, ATP5MGL, NSL1, RHBDF2, ISOC2, IGF2R, ADI1, CH25H, PAG1, YBX1, VAMP2, PPM1K, POP5, HSPA1A, PDAP1, GRINA, ARL4C, FCGR2B, FLI1, ACO2, SCP2, CWF19L2, IL6R, HLA-C, AHCYL1, LMAN2, MYADM, EIF4G1, VCP, FCN1, MAGT1, ITPR2, FNIP2, GOLM2, REL, HEXA, GALNT1, PPP2CB, COMMD9, SDCCAG8, FNIP1, VDAC1, MACF1, KCNK6, NF1, ATP5PO, SURF4, KXD1, CCL2, CALM1, GLIPR1, FNDC3A, UROS, RDH11, NAA20, TMEM101, PSMA3, ATXN10, USP3, MAPK14, TLR2, IL10RB, CBR1, CDKN1B, CTSS, TBC1D2B, CTNND1, UBAC2, ATG16L2, IL10RA, RPN1, VPS26B, TAB2, HNRNPA2B1, CD163, GATM, RGS2, BOLA3, BRD9, RTF2, ZC3H11A, SEL1L, EIF4A3, FRAT2, NUDC, GNPTG, CDV3, SCD, RUNX1, AUP1, ABCF1, GPAA1, TRIM56, CCT5, SNX6, FAM133B, FSCN1, AIF1, PRKCA, PSMB2, ARHGAP21, MRPL17, VMP1, ATXN2L, JUNB, RNASE6, ITPRIPL2, PTPRA, ACTR1A, TBCB, MAP4K4, HOOK3, ARHGDIA, LRRFIP1, PEF1, IDH2, FAM20C, CD48, ANKH, ALG13, BLVRB, NKG7, RAB5B, ZMYND8, NSMCE1, CAPZB, FAM32A, FKBP5, UBE2R2, TMEM106A, DNAJC3, TGFBR2, TXNIP, RAN, FAM217B, LEPROT, RB1, CCDC28A, TMEM71, AKR1A1, FMNL1, ZDHHC12, ADAM10, GAS7, SLC25A11, CXCR4, ECH1, ACADVL, PECAM1, KCNAB2, MRPL13, NDUFA8, CDK4, COXFA4, TNS1, SIGLEC1, TNFAIP3, NOC2L, SPCS3, ARID4B, ANKRD49, FAM107B, PRKAR2A, IFITM3, LRRC58, CHCHD3, MRPL52, NUP58, ALDH9A1, PSMD11, RANBP2, DSE, MXI1, SERINC3, TMEM167B, RPS6KA3, ZEB2, CLTA, SH3BGRL, WASHC4, MRPL42, TERF1, CTNNA1, YIPF6, HPRT1, IRF1, GNS, RNPEP, COLEC12, AP1S1, PLXND1, POLR2L, DGKZ, LCP2, ICAM3, MRPS22, SRGAP2, CMTM7, MAFG, UQCC2, PFKFB3, RSF1, FOSL2, WDR45, CD302, DOCK4, RNF130, ETF1, ASXL2, FDPS, ETV6, FNBP1, LSM14A, DECR1, DERA, MPC2, UVRAG, NUDT1, KLF10, CX3CR1, LMAN1, PEBP1, ATP6V1C1, SULF2, HP1BP3, KDM2A, LIPA, RBM26, EML4, SAFB, BZW1, ELMO1, GNA15, NFE2L2, UTRN, FOXN3, SDHD, THOC6, PLCB2, EIF5A, TRA2B, HERC4, POGZ, SPINT2, SRSF3, QDPR, HLA-DOA, ZFHX3, YIPF4, WDR26, TSG101, PLB1, TRAF3IP3, NCOR2, LRRK1, MIDEAS, LILRB1, ADGRE2, ARL11, GRK6, GSN, SKP1, PPHLN1, DICER1, CPNE3, MPC1, UBE2L6, MAML1, IFNGR1, FGD4, SARAF, PCGF5, CLN8, SLC25A5, MBP, PCM1, POLR2J3, NCOA3, DCTN6, EIF6, PFDN1, KIAA0930, LTB, APIP, CATSPER1, CDC123, MAPRE1, ANKRD37, KIAA2013, SERTAD3, MANBA, PRKACB, PPP3CA, MRC1, ARHGAP24, ZNF397, MGAT1, ATF6B, ACSL3, TBCC, LAP3, EVI2A, RNF115, VSIG4, CREBBP, SPG11, DNAJC1, PSME1, GRHPR, SDHC, GHITM, CHD4, PEX2, ITGAM, ADGRE5, SLC31A2, ATP5F1C, TPM1, CFP, SNAP23, GRK2, GDE1, SUZ12, AKAP9, ITGB1, SLC25A3, IQGAP2, PSMD8, DERL1, MRPL40, HSP90AB1, C5AR1, LPXN, NKTR, FGL2, MRPS35, GPR183, MORF4L2, GTF3C6, EIF3J, NDUFAB1, CPVL, GLOD4, GBP1, FYN, TPM3, BRD10, MCTS1, ASXL1, SLCO2B1, ZNF562, CDC42, FMNL3, CAPZA2, CCT7, REEP4, PDZD11, MICOS10, GANAB, SSR1, DCP2, FAM91A1, LUC7L3, RPF2, PCSK7, NME1, H2AC25, STX7, ARHGEF40, SMG1, ZFX, CLEC10A, KIDINS220, EMC10, KLF13, RBM23, CKS1B, PSME3IP1, IREB2, TMX1, NANS, ANKRD13D, GNPTAB, SPI1, VMA22, HYPK, RBM47, CAMK1, TGOLN2, NEMF, ARF4, TGFB1, SLC66A2, MEF2D, BPTF, BCLAF1, SNRNP25, LRP10, MSL1, NAIP, SSH2, MEF2A, NFU1, MAN1A1, DMAC2, PDCL3, SELENOW, ADAM8, CTDNEP1, CCDC90B, ASAP1, TMEM176A, CD44, TRIOBP, SRGAP1, CSF1R, CRTAP, GNAQ, HLA-DRB5, MT-CO1, UBB, NOAZFP, ARPC1A, MYL12A, MAPKAPK2, IRF2BP2, CCND1, TSEN34, VASH1, DPF2, TAOK1, ADAMTS2, FKBP1A, SMARCB1, TIPE2, CD81, RNF220, DOCK10, ANKRD17, ARRDC2, CCDC69, SNCA, TM2D2, POLR2B, HSBP1L1, SNRPN, CDIPT, ECHDC1, CREBRF, BCL2L1, PPP1R10, MARK3, NDUFB2, LTBR, AP2M1, HSPA8, KCNE3, HSF1, FNTA, ACYP2, SNX18, ZBTB7A, CNP, STING1, IKBKB, MYCBP2, AAK1, AFTPH, AHSA1, AHCY, CCDC66, ERBIN, STOM, KCNMB1, NFKBIL1, BSDC1, PSMC5, PRKDC, MYL12B, MTDH, ATXN2, ARHGEF1, XPO6, SP3, FOXP1, HELZ, ENG, PRKX, IRF9, MS4A7, PPM1M, GATAD1, MRPL15, SIAH2, SIRT7, VKORC1, DENND3, TM2D3, HSP90AA1, MRPS23, CLIP1, DNAJC21, CCDC167, CPM, MLXIP, SNRPB, ARHGDIB, TMEM259, DHRSX, SMS, PSMA1, TSNAX, STIP1, TAGLN2, GFUS, ZNF302, PTEN, BIN1, NDUFB3, SLC16A3, PLEKHM2, WIPI1, MAP3K3, CCT2, CTDSP2, HMGXB4, STK10, PPM1B, RBM39, APLP2, LILRB3, ANKFY1, GCA, CTBS, SPTLC2, BEX4, BCL7C, VMO1, EIF3D, NUDCD2, SMIM15, SKIC8, AGFG1, CNOT6L, HADHB, IRS2, LPP, EPS15, CMIP, ZFP36L2, HGSNAT, TALDO1, HIGD1A, GRK3, SBF2, AP2A1, GALC, DYNC1H1, SF1, DCXR, MT-ND2, RSRP1, GNGT2, ANXA2, LAMTOR2, TTC14, KAT6A, TNFRSF1A, TMEM179B, GLG1, CYTIP, ORAI1, STX8, GYPC, WIPF2, NAPA, N4BP2L2, CELF2, LILRB2, SH2B3, PTPRC, EMD, TPP1, CLIC4, ZNF511, FAM120A, COA6, DMXL2, PLK3, TMEM230, TRIM69, TXNDC12, H6PD, IL17RA, PLAAT3, ATXN1, TMEM120A, KDELR1, TCEAL4, SLC38A2, PTTG1IP, DDX1, BBX, MCFD2, CHD3, GLO1, PIK3CD, SLC43A3, SNRPB2, NFKBID, IFI27, BAZ2B, NRROS, ETFRF1, MCOLN1, MFSD1, NFATC3, ZNF430, CAPN1, PRELID3B

Column: 41467_2025_61348_MOESM10_ESM.xlsx-SFigure1-C
Genes (5): LILRB1, SLAMF7, CD47, CLEC1A, CD24
